Gene lists read by software from the paper's tables and supplementary files (Rummagene). Names were converted to human gene symbols, whatever the organism studied; row order is not kept.

Genes (18): TLN1 PLCG1 GATA6 CDO1 STAG2 NAA15 ACTG1 PTPN12 GINS3 GRB10 ADD1 HSPD1 POGZ FOXP4 DLST ARL15 PRKACB PRR14
Column: v1.xml-Table_2-Gene_symbol

Paper: PMC5453716
